Paper: PMC12630934
Source: Rummagene, which extracts columns of genes from supplementary tables. Genes are given as human symbols even where the study used another organism, and not in the table's order.

Column: 41598_2025_24699_MOESM2_ESM.pdf-0-Target
Genes (6): ARG1 MRC1 MYH7 NOS2 NPPA RPS18
